Paper: PMC12345221
Gene lists read by software from the paper's tables and supplementary files (Rummagene). Names were converted to human gene symbols, whatever the organism studied; row order is not kept.

Column: mbio.00551-25-s0001.pdf-73-Unnamed_6
Genes (17): ABCC2, CFLAR, CR1, DEFB107B, ENSA, LHFPL3, LOC105369787, LOC124901580, LOC124902738, LOC124902766, MEI4, MMP24, SEMA4A, SGCD, SLC44A5, XK, ZNF420
